Paper: PMC10734084
Source: Rummagene, which extracts columns of genes from supplementary tables. Genes are given as human symbols even where the study used another organism, and not in the table's order.

Column: 13148_2023_1598_MOESM11_ESM.xlsx-Sheet1-Associated_gene
Caption: after primary tumour formation compared to the other SDHB patients were examined (Additional file **11**)  Additional file 11. Table S5. Differentially methylated loci in the three SDHB patients who developed distant metastatic events after primary tumour formation compared to the other SDHB samples
Genes (12): EPHA4, ADAMTSL4, ARID5B, ZFP2, NR5A2, TFAP2C, FOXA1, HES7, SMTN, EFNA3, GLYATL1, EIF3E

Column: 13148_2023_1598_MOESM7_ESM.xlsx-Sheet1-Unnamed_1
Caption: 31 samples (1 normal adrenal and 30 PPGL samples) collected from GSTTFT (Additional file **7**)  Additional file 7. Table S1. List of all samples, their mutation, tumour location, phenotype, data generated and sample source
Genes (8): IDH3B, SDHD, NF1, HRAS, SDHC, SDHB, VHL, RET

Column: 13148_2023_1598_MOESM10_ESM.xlsx-Sheet1-id; 13148_2023_1598_MOESM10_ESM.xlsx-Sheet1-symbol
Caption: to pathways related to development, including multiple homeobox genes, key transcriptional regulators (Additional file **10**)  Additional file 10. Table S4. Differentially methylated loci in the three SDHB patients (37.5%) who developed distant metastatic events after primary tumour formation compared to the other SDHB patients were examined. Location of promoters of genes in EAPGL versus PCC are included
Genes (10): HOXC9, SOX15, HOXD4, HOXC6, SOX5, SIX1, HOXB7, HOXB4, HOXA3, HOXA7
